Paper: PMC4025965 (part 3 of 3)
Gene lists read by software from the paper's tables and supplementary files (Rummagene). Names were converted to human gene symbols, whatever the organism studied; row order is not kept.

Column: NIHMS551112-supplement-15.xlsx-S_Data_14-Supplementary_Data_14_High_confidence_functional_truncation_and_missense_variants_identified_by_integrated_approaches
Caption: and the current cohorts (TCGA ovarian cancer cases and WHISP exome controls) (Fig. 1, **Supplementary Data 6**)
Genes (166): BRIP1, ZNF135, ZNF433, STARD4, PTGIR, ZNF776, P2RY11, DPEP2, ADCY7, DHTKD1, GPSM2, HIP1, CAPRIN2, DGKG, SLC6A16, MYO1C, FBXW8, CLCN6, BRCA1, DVL3, CHEK2, DOLK, DFFA, PTPRH, CYP2D6, SLC4A7, ALOX12, TTC12, SERHL2, TSC2, CFAP251, PCDHGB6, WAS, ZNF506, SEPTIN4, PRSS12, SOSTDC1, ZNF35, PBX4, RIPK4, MRM3, RPUSD4, SFXN2, HEPH, ZNF546, DNAH2, NOTCH2, RB1, ERCC2, RHOT2, BIRC5, ZNF79, SLC5A1, ALOX15B, FRG1, CD1A, SMO, PDXDC1, ZNF224, NBEAL2, ZNF835, CHI3L1, CES3, ZNF596, CCDC87, ZNF778, ZNF561, EIF2AK1, LILRB1, BRCA2, A1BG, CLTC, CD36, CDK5RAP1, MYH9, RYR1, CPNE1, MCM9, ACBD4, OLFML3, UNC93A, ZSCAN22, CTSB, ZNF675, ZSWIM4, ACACB, VRK3, PEX11G, KNTC1, CPZ, USP4, GSTO2, ZUP1, ZNF528, PRIMPOL, ZNF480, PTGES2, MLKL, ZNF277, GALNS, PRKCA, PALB2, BTBD7, ZNF765, PIK3C3, UTP14C, TP53, ZNF551, FLG, KCNIP2, SFXN3, SERPINA1, MYBPHL, ECHDC3, SKIC3, SPRR1B, ZNF93, POLK, SDSL, SNX29, ZNF613, ZNF83, NCF1, CDC20B, TRPM4, NF1, EMILIN2, ATM, SLC25A32, RAD51C, FMO5, AKR7A2, ROPN1L, LRRC46, ITK, ZNF227, RBL1, B3GNT4, MFSD6L, VNN1, RASGEF1C, CTNNBL1, MYBPH, APOBEC3B, MGST2, MSH3, NQO1, ITGAV, ZNF620, GMPR2, SH3PXD2B, LMO7, AADAC, SDK1, GANC, SNAP29, CHST5, C1QTNF9, PTGER2, NCKIPSD, AFAP1L1, PGAP1, EEF2K, ATR, ZNF667, RNF213

Column: nihms551112.nxml--Gene
Caption: than WHISP non-cases thereby obtaining 222 putative functional variants (181 truncations and 41 missense) (**Table 2**)  Thirty-five known and candidate functional missense variantsThese variants were identified using a combination of integrated germline and somatic analysis and bioinformatics annotationBRCA1BLM/FANCD2BRIP1BRCA2BLM
Genes (18): BRCA2, ERCC2, HIP1, ATM, NOTCH2, RNF213, CLTC, NF1, TP53, BRIP1, MYH9, FRG1, BRCA1, SLC4A7, NCKIPSD, ITK, WAS, RB1

Column: NIHMS551112-supplement-12.xlsx-S_Data_11-Supplementary_Data_11_Germline_truncation_and_missense_within_close_proximity_5_amino_acid_to_COSMIC_OMIM_variants
Caption: total of 27,280 mutations in 429 cases (Fig. 1 and Supplementary Data 2 and **3**)
Genes (97): CHD4, FUT7, PALB2, NCF1, MYH9, CYP7A1, KRT6B, HIPK1, MOS, CAPRIN2, RB1, ASXL1, IRAK3, CSMD3, ITGAV, PGAP1, CPNE1, HTR3E, POLK, BRCA2, MYH11, CNTN6, CCDC87, STXBP5L, EFHC1, ZBP1, GANC, ZNF544, DOLK, SPHKAP, ZNF480, ATM, TRIM55, ERCC2, ZNF804A, CRISP1, EGFR, TET2, ACOX3, DVL3, KNTC1, FANCL, TP53, NACA2, AVPR1A, ABCA9, CLRN1, WAS, TRPM4, PASK, SNAP29, DNMT3A, TTF2, ZNF83, RGS9, SDSL, MAP3K1, MPL, TCF12, GSTO2, ABCA1, RYR1, SPRR1B, CCDC38, BRIP1, SERHL2, BRCA1, FAT4, ITPRIPL1, NF1, TRIP11, SLC6A18, SLC3A1, RIGI, ITIH1, KCNIP2, ZNF675, MUC16, EP300, REG3G, FMO5, HABP2, RHBDL2, ASB15, SLC22A25, SIGLEC5, ITK, MYBPHL, H2AC15, GALNS, CPZ, SERPINA1, CD1A, TCHH, FSCB, ADGRF4, SEPTIN4
